Paper: PMC10861450
Gene lists read by software from the paper's tables and supplementary files (Rummagene). Names were converted to human gene symbols, whatever the organism studied; row order is not kept.

Column: 41419_2024_6522_MOESM2_ESM.xlsx-Table_S1-Table_S1_Signature_related_gene_sets_used_in_T_cells_Related_to_Fig_5I
Genes (314): FCRL5, COX17, RPS29, DENND3, TBC1D1, RPL36, PLEKHA2, CHCHD10, RPS3, RPL35A, ADAM28, CPNE3, UQCRB, SMC3, SP140, PSMB3, RPL11, CDK4, UBE2A, HSPA4, GSTP1, SNRPC, CYB5R3, RPS21, RPS19, HADHA, TIMM8B, PRDX5, RFX5, ERP44, UBE2D2, TIMM10, IMPDH2, NUTF2, RPL23A, ACP1, TRAPPC1, UQCRQ, CCNI, COX7A2, TXN2, INS, SNRPA, GTF2I, MRPS21, CYRIB, PSMA7, POLR1D, SDHD, MRPS15, EIF3E, PSMC1, COX6A1, POLR2J, RPL27A, ELOB, LUC7L3, ARL6IP4, FCER2, CD86, RPL36A, HNRNPK, RPS14, RPL13A, DNAJC7, LRRK1, NDUFB5, MTDH, RPL10A, TPM4, MDM4, ARL6IP1, KGD4, RPL14, COPS3, RPSA, RPS28, MMADHC, RPL8, RPL19, KLRB1, RBM17, NDUFV2, EEF2, ARPC5L, NDUFA12, MYL6, RPL3, TIMM13, RPL38, RPL27, BTF3, COX6B1, ATP5ME, COTL1, RPLP2, PRKDC, CDC123, RAD21, POMP, RPL23, SPCS2, NUDT21, VDAC1, MRPL52, RPS27, THRAP3, PSMB1, SRP14, LARP7, FABP5, SET, RPL32, CD53, TCF7, SNRPB2, DGKD, NDUFA13, TXNIP, CAPZB, EIF3D, RPS8, SPINT2, ZNF106, RPS4X, PSMB7, AHCY, EWSR1, EIF3M, YWHAH, RPS27L, ALOX5, RPL34, UBE2R2, LILRB1, DNAJC15, NCOA3, BLOC1S1, COPE, CCL5, XRCC6, PNN, BLOC1S2, SHKBP1, MRPL22, DNASE1, SFT2D1, RPL26, CDV3, RPL13, LDHB, H1-2, RPS11, MRPL16, RPL10, RACK1, RHOH, SERBP1, ISG20, CAMTA1, ILF2, NDUFB1, TUBB4B, PRMT1, BANF1, MDH2, ENY2, COX6C, IFITM1, RPL17, RPS7, CALM2, MGMT, RAD17, USP34, PMVK, VPS29, CAP1, SINHCAF, CCT2, PSMC3, GTF2A2, IDH2, COX7C, CD2BP2, HOPX, DSTN, PKM, IL7R, FERMT3, UBE2V2, COX8A, RBM3, TERF2IP, NIN, TMPO, RPS18, MATR3, ENO1, ATP5F1B, EIF3H, SEC62, NCOR2, SLC25A3, SHMT2, UQCRFS1, NBEAL1, HNRNPF, TXNDC17, RPS15A, CIITA, NDUFA2, RPL30, SSRP1, MFAP1, USP7, NDUFAB1, ANAPC11, DYNLL1, SSBP1, CHD7, COMMD3, RPL22L1, LSM14A, FDFT1, ARLN, EIF3F, MRPL20, RPS6, ARHGDIB, NEDD8, TOP1, RPS27A, SUMO1, RPS25, RPL5, FKBP1A, ELAVL1, CAMK1, SRSF3, RAP1B, MRPS23, SRSF2, RPL22, SNRPD3, RPS23, GCA, UBE2I, RPL37, NDUFAF8, RPL35, CD37, ATP6V1G1, BLOC1S6, METTL21A, CHCHD2, ANP32A, MAGOH, RPL37A, ATP5MK, SLIRP, HNRNPC, LAPTM5, RPS5, TMSB4X, H2AX, TACC1, EHMT1, SH3BP5, TMEM123, MCM6, LPIN1, ATP6V1E1, PPHLN1, ROMO1, CYBC1, SMC1A, PSMD8, PPIA, NDUFA11, HNRNPR, LSM4, RPL31, PSMB2, CEP57, RPS4Y1, RPS16, CYC1, CALM3, TOMM7, CAPZA1, NDUFAF3, DNAJC8, EIF2S2, LSM7, HNRNPAB, PAICS, RPS12, RAC1, ATP5MC1, ELOC, CD3D, PARK7, SUMO2, PIF1, CCT5, TOMM22, RAD23B, RPS20, RNASEH2C, PRDX2, LYSMD2, TUFM, NCF4

Column: 41419_2024_6522_MOESM2_ESM.xlsx-Table_S1-Unnamed_1
Genes (66): GZMM, PRF1, TCF7, CD69, CXCR4, NME3, CHMP1B, H1-10, EVL, TXNL4A, IL7R, UBALD2, DUSP2, GPR171, CTDSP1, SELENOM, TSC22D3, SPNS1, TXNIP, DDIT3, SUN2, IFITM2, SERTAD1, SOCS1, IFITM1, CD81, MZT2B, NFKBIA, ETS1, CITED2, ATP5ME, PAXX, RGCC, JUN, HCST, CEBPD, JUNB, NR4A2, JUND, ZFP36, FOS, CRIP1, DGCR6L, CCL4, UQCR11, LIME1, BTG1, CD9, FOSB, IFITM3, DDIT4, ZFP36L2, TLE5, PTP4A2, GNAS, EGR1, GZMK, DUSP1, RPL27A, BCL3, PIK3IP1, KLRD1, RPSA2, CD8B, KLF2, IER2

Column: 41419_2024_6522_MOESM2_ESM.xlsx-Table_S1-Unnamed_2
Genes (143): LCK, LAT, LCP1, RAC2, PSMB9, IL2RB, GZMH, CISH, APMAP, PTPRC, ZFP36L2, SUN2, CHST12, HCST, RABAC1, STK17A, ITGB7, SHISA5, PARP8, ABI3, CALM1, CBLB, EOMES, CXCR3, SLA2, WIPF1, CD247, ITM2C, TRAT1, CD3E, CCL4, PTPN22, BTN3A2, MYH9, GZMM, ITM2A, SELPLG, MATK, CD2, NCOR2, C12orf75, EMB, GNLY, CORO1A, DUSP2, PRKCH, CMC1, NKG7, CCL5, IFITM1, F2R, KLRG1, PYHIN1, STOM, RPS26, ZAP70, SAMD3, XCL2, GZMB, RESF1, CD6, PDCD4, AKNA, FYN, SH3BGRL3, IL32, PIK3R1, CD99, IL2RG, GIMAP4, CXCR6, PSME1, GIMAP7, ITGA1, APOBEC3G, CLIC3, DENND2D, ITGAL, PPP1R18, KLRC1, CD3G, TC2N, CST7, PLAAT4, CD52, SCML4, XCL1, KLRC2, SLFN5, CCR5, SH2D2A, CXCR4, ETS1, TBCD, SH2D1A, CD69, KLRK1, FASLG, PVRIG, OASL, GYG1, GZMK, AOAH, CD8A, EEIG1, MYL12A, RPS27, CD96, PTPRCAP, CTSW, IFNG, KLRD1, NFATC2, GIMAP6, GZMA, CCL4L1, TBC1D10C, CLDND1, EVL, LIME1, CD8B, CNN2, SEPTIN1, LYAR, LCP2, ZNF683, CLEC2B, IKZF3, IDH2, MYL12B, NHERF1, TSEN54, HOPX, RUNX3, ARHGDIB, RASAL3, CD3D, BIN1, SEPTIN7, CD7, PRF1, SYNE1, THEMIS

Column: 41419_2024_6522_MOESM2_ESM.xlsx-Table_S1-Unnamed_3
Genes (258): NME2, FYB1, LCK, ECH1, SCAND1, MT-CYB, DPP7, FAM174C, SNRPD2, CCL5, PSME1, CIRBP, MT-ATP6, NCF1, RPL11, RBCK1, OST4, GTF3A, ZNF683, TUBA1A, ARF5, ARLN, FAU, VPS28, HSPA1A, GIMAP7, LTB, SEC61G, CUTA, DUSP1, ZNF428, SKAP1, CDKN1A, LSM7, NME3, DDIT4, PFDN2, RPL39, GMFG, ROMO1, EIF1, FKBP8, HIGD1A, SPSB3, RPL18, HMOX2, NKG7, TMSB10, RPL24, CST7, NOSIP, EEF1D, GZMK, EGR1, CCDC85B, XCL2, ATP5ME, CYCS, ARHGEF1, PLP2, IFITM2, CLPP, CHURC1, CHMP1B, RPL36, ABRACL, CORO1A, RACK1, DYNLT1, RPL12, FIS1, LIME1, COX14, BBLN, GZMA, GZMM, C12orf57, IER2, RPS27, RPL41, MT-ND1, CSNK2B, IFNG, DAD1, RPL8, RPS21, RGS10, MZT2A, LSM6, STUB1, POLD4, RPL30, RBX1, UBXN1, BAX, SH3BGRL3, HINT1, TSC22D3, PLAAT4, POLR2K, CYBA, RPS4X, GPS2, GSTK1, SOCS1, RPL19, CD3D, UBL5, KRTCAP2, ZFP36, NDUFB10, CD52, COX17, ATP5MC2, HSPA1B, ERP29, BTG2, MRPL41, TRMT112, A1BG, ZNHIT1, UQCR10, CLTB, MGST3, NDUFB2, ARL6IP4, MT-ND3, UXT, LEPROTL1, CD8B, RPS15A, EEF1G, LIMD2, PIN1, RPS5, KLF6, SNRNP70, POLR1H, MT-ND2, SRSF5, TMEM160, RPS15, SERF2, R3HDM4, CRIP1, DCK, TBCB, CHCHD10, NDUFB1, H2AJ, MRPL33, HNRNPA0, RPL29, FLT3LG, EIF3G, NDUFS8, RNASEK, ATP5F1E, GIMAP4, HCST, SSR2, PIK3IP1, UBB, CD69, RPL10, TOMM7, H3-3B, TRABD, MT-CO3, RPL22L1, ANAPC16, SIVA1, CD99, TMA7, RPL7A, RPS7, NXT1, MT-CO1, TTC39C, SSU72, MT-ND5, RPL36AL, RPL5, MYL12A, TECR, DUSP2, PVRIG, POLR2J, BTG1, SF3B5, ELOB, PTPRCAP, TNF, KRT10, MT-CO2, TRAPPC1, JUNB, EVL, H3-5, IFITM1, CKLF, ATRAID, PPDPF, CD2, DNAJB1, RPL28, NICOL1, JUN, ARF6, TRADD, DPM3, DGUOK, COMMD6, RPS3, ANTKMT, UQCRQ, FXYD5, IFI27L2, NDUFS7, RPS12, NOP53, COX5B, MIF, KLRB1, N4BP2L2, ARPC5L, STING1, C19orf53, CD3E, RPL32, RPL36A, NAA10, TRIR, CIB1, DCTN3, AIP, RABAC1, UQCRHL, CCNH, SRI, CCDC167, RPL35, RPL18A, ZAP70, REX1BD, CCDC107, IL32, FOS, MT-ND4, SEPTIN1, ATP5MG, CCL4L1, NDUFAF3, COPE, ZFP36L2, PFDN5, RPL14, MEAF6

Column: 41419_2024_6522_MOESM2_ESM.xlsx-Table_S1-Unnamed_4
Genes (177): RPL24, RPL18, RPS3, CD6, TESPA1, RPL27A, S1PR1, ABLIM1, MAL, IL7R, RPS26, CD48, RPL36A, RPS18, CD28, MCUB, NACA, RPL28, RPS8, RPS27, PIM1, KDSR, RPL27, TNFAIP8, PASK, RACK1, RPL13, SESN1, SARAF, RPL7, RPL17, RPS29, RPS7, RPL7A, CMTM8, TOB1, RPL6, RPL34, TMEM123, LDHB, KLF2, RPS19, EIF3F, NOSIP, ANXA1, ETS1, RPS16, NBEAL1, LDLRAP1, RORA, RPL37A, RASGRP2, RPL39, STING1, TLE5, SERINC5, RPS14, RPL12, EEF2, RPL29, RPL18A, EEF1A1, BCL11B, RPL36, NOP53, SH3YL1, RPS12, JUNB, EIF3E, CD69, LEF1, MGAT4A, RPLP2, RPL11, TNFAIP3, RPL10, PIK3IP1, TXNIP, BTG1, ERN1, FLT3LG, RPL37, RPL19, RPL13A, TRAT1, DGKA, RPL38, EEIG1, ITK, RPS3A, RPS13, CCR7, GPR171, CD40LG, CXCR4, EIF4B, RPL32, RPL8, GPR183, EEF1G, LTB, TC2N, TOMM7, RPL21, EEF1B2, OCIAD2, RPS10, FYB1, RPL10A, KLRB1, AQP3, CD5, LEPROTL1, FOXP1, TSC22D3, RPL9, THEM4, PABPC1, TCF7, EMB, RPS20, SYNE2, ARHGAP15, RPL4, PTGER4, PBXIP1, RPS27A, EPB41, RPL35A, GIMAP4, RPL14, RPL3, ICAM2, RPL23A, SPOCK2, RPL22, NCOR2, SORL1, RPL30, PDCD4, ABRACL, RCAN3, EML4, TPT1, RPS2, RPS28, PTGER2, DPP4, RPL31, RPS5, TTC39C, RPLP1, SATB1, RPS6, ZFP36L2, RPS15A, TNFRSF25, RPS25, RPSA, SELL, FOS, RPS23, RBL2, RPS4X, AHNAK, RPS21, RPL5, SESN3, AAK1, CAMK4, RPLP0, RIPOR2, CDKN1B, GIMAP7, CCR6, TRADD, RPL35

Column: 41419_2024_6522_MOESM2_ESM.xlsx-Table_S1-Unnamed_5
Genes (685): CENPK, NAA38, RAB27A, SUZ12, CENPE, MCM2, UNG, APOBEC3G, PKM, CLIC1, STOML2, H1-3, PPP1CC, CDC45, HNRNPC, NDUFB11, MCM5, HAVCR2, PTMA, ADRM1, MRPL22, SSBP1, CDK6, TK1, HNRNPA2B1, CHEK1, COTL1, CKLF, SUMO3, TPM3, MRPL13, CKAP2, MZT1, BUB3, ITM2A, H1-2, IFNG, KIFC1, RNASEH2C, ANAPC15, ITGB3BP, VBP1, LGALS1, NOP56, RFC5, HMGN1, ATAD2, SH2D1A, TUBG1, YWHAE, ARPC5L, H3C3, MRPS34, FOXM1, SAC3D1, DCXR, COX8A, MSH6, NUDT5, RAD51AP1, SNRPA, GMPS, UHRF1, SMC3, DCTPP1, CDK2, GMNN, CDCA7, HP1BP3, SAE1, MEA1, PDCD1, HDAC1, RBPJ, NDUFC2, NCAPD3, PSMA5, RPA2, ARPC2, ITGAE, ATP5F1E, APOBEC3C, MTHFD1, RALY, CCT6A, H2AC11, POLR3K, HSD17B10, ANLN, GSTO1, CENPH, SIVA1, GGH, KIF14, H3C2, NDUFS3, PPIA, PPP1CA, ATP5MF, SRSF10, MYBL2, CDK1, EIF5A, ITGB1BP1, LDHB, NUCLEOLIN, SLC27A2, LSM2, GTSE1, SHCBP1, XRCC6, RBMX, CD70, COX6C, PRIM1, RAD21, PAICS, NUDT1, PTTG1, MT1E, BAZ1B, MCM4, H2AC20, AURKB, MND1, KIF11, ALDOA, BANF1, COX6A1, MZT2B, DNPH1, SNRPD1, ECT2, CCNB2, YBX1, SNRPD3, ZWINT, TESC, COX6B1, VRK1, SNRPC, NDFIP2, MXD3, FEN1, MACROH2A1, NPM1, RFC1, RNASEH2A, SNRNP25, H2AC17, CCNF, SRSF1, TUBB, NHERF1, CDKN2A, NCAPD2, PIN1, NUCKS1, RHEB, MTCH2, PARP1, PGAM1, GBP1, PSMA1, AKR7A2, RPLP0, MELK, PSMD14, RHOA, CBX3, PPP4C, CMC2, SUPT16H, NCAPH2, MPC2, PTPN7, RBBP4, PSMC3, NAP1L1, IFI27L2, KPNB1, STMN1, ARPC1B, TUBA1B, MDH1, MCM6, TFDP1, MT1G, WDHD1, PSMC5, FKBP1A, ACTL6A, NDUFAB1, MRPL52, SHMT2, TPGS2, MCM10, PRKDC, BTG3, SPDL1, NDUFB3, NABP2, RBBP7, HAT1, LRR1, BATF, PRR11, HINT1, BRCA2, RBM17, KNL1, TALDO1, TOPBP1, DSN1, HADH, SGO1, TMEM109, H1-4, SNRPF, CACYBP, CCNB1, RMI2, TMEM258, UBE2C, CALM3, EXOSC8, EIF3I, TMEM14B, ARPC5, HMGN3, HMGN2, TNFRSF18, PA2G4, SMC4, COXFA4, HPRT1, ASPM, GSTP1, FKBP3, DEPDC1B, DNAJC9, NME1, CENPM, PDAP1, GNG5, CDCA4, MKI67, TIMELESS, CFL1, SPAG5, CDCA3, BUB1, SMC2, CHCHD2, NDUFB6, POLR2G, NDUFB2, FAM111B, ATP5F1C, ANP32B, SMC1A, POLD2, ELOC, MYL6, HMGB3, HIRIP3, TXN, TXN2, CCT3, CCNA2, TROAP, PSMG2, DIAPH3, ERH, PKMYT1, WDR76, LSM3, SLC25A5, KIF4A, IMPDH2, MCM3, TCP1, UBA2, PTBP1, RAD23A, ANAPC11, TPM4, SET, ATP5F1B, PSMC2, LMNB1, RBM3, NAP1L4, PSMA6, PAQR4, HNRNPF, BRCA1, NDUFV1, HNRNPA3, CENPA, SLBP, MYL6B, IL2RA, NDUFB10, CKS1B, MT2A, KNSTRN, NUDC, CENPF, SSRP1, MIS18BP1, CBX1, MAGOH, CEP55, PAFAH1B3, FBXO5, DLGAP5, CDCA2, RPL39L, NRM, SFXN1, CDC25B, XRCC5, UBE2S, NUTF2, LIG1, RPS27L, SLIRP, HMGB2, PPDPF, PRDX2, GTF3C6, CKAP2L, CDC6, NUDCD2, UBE2L3, NDUFV2, UBE2A, SNRPB, PBK, PRDX5, RTRAF, ANXA5, TIMM10, CDK2AP2, MAGOHB, LBR, DNAJC8, ATP5MG, TMEM14A, MRPL11, TYMS, ACYP1, C1QBP, PSME2, RRM2, ATP5IF1, ROMO1, CENPU, COX7B, ATP5PF, UQCC2, TXNDC17, NCAPG2, RBX1, RAB11A, PSMB6, VCAM1, CAPZB, BOLA3, NDUFA12, FIBP, RAD51, GLO1, RFC4, ANP32E, HINT2, IDH2, NSD2, RPSA, RNPS1, RPA3, DBF4, JPT1, KIF23, CYC1, ACP1, FABP5, DTYMK, TPX2, BCL2L12, H3-3A, ENTPD1, MIF, GLRX3, PLK1, CKAP5, MT1X, RAC2, EID1, NUF2, PRDX3, NCAPG, DDT, SRI, ATAD5, EZH2, ARPP19, IFT25, DBI, SNRNP40, DDX39A, EWSR1, CORO1A, MRPS16, ACTR3, PMF1, PCNA, PPIH, CLSPN, CDCA8, IFI16, EIF2S2, UBE2I, DYNLL1, CCDC167, USP1, PSMA4, DNMT1, PCMT1, TUBB4B, PSMA7, PDCD5, VDAC3, DRAP1, DUT, CDC20, MT1F, CCT8, NONO, KHDRBS1, ANP32A, ARL6IP4, TCF19, TEX30, AURKAIP1, CEP57, ATP5MC3, LAGE3, MRPL37, SUB1, NUDT21, CDKN2C, CCDC34, MRPL17, KPNA2, SPC25, IFI27L1, EBNA1BP2, FDPS, H2AZ1, YEATS4, ILF3, DPM2, RANBP1, SNRPE, NUSAP1, PDIA6, SNRPD2, PPM1G, SPC24, DTL, ILF2, POMP, ARL6IP6, GZMA, MRPL51, VDAC1, MRPL27, PRELID1, TPI1, CRIP1, CDT1, GZMB, IL32, TRAPPC1, TMEM14C, FANCI, RFC3, HNRNPA1, EBP, BARD1, SCCPDH, PSMD4, SRP9, PSMD7, CDKN3, HAUS1, PTMS, RBBP8, PARK7, POLR2K, SMS, C12orf75, ZWILCH, CDK4, ACAA2, RECQL, CD38, BIRC5, RRM1, RFC2, COPS3, NDUFB9, HNRNPR, BAX, WDR1, UBE2N, PHPT1, TMEM106C, ACOT7, SRSF3, SERBP1, MAD2L1, PSMB3, HNRNPD, SNRPA1, NDUFA6, UQCRQ, TTF2, ACTB, LSM5, YWHAH, CCT2, RAB5IF, POLR2E, PRDX6, BACC1, WDR54, POLD3, RAD51C, PHB1, SNRPG, HELLS, AHCY, KIF2C, CYB5B, CDC123, TOP2A, PLP2, DDB2, PSMB8, AP2S1, NDUFB7, H4C3, RUVBL2, CDCA5, NUCB2, BUB1B, GALM, COX5A, AURKA, SEC11A, CKS2, H2AZ2, PSMB2, IFI6, H2AX, PHF19, CALM2, TUBA1C, HJURP, SLC25A3, MTHFD2, ENSA, GAPDH, ESCO2, MRPS15, TMEM160, DUSP4, HMMR, NHP2, BBLN, CCT5, KIF15, SKA1, UQCRFS1, SKA3, HMGA1, VIM, SKA2, KLRC1, GINS2, SSNA1, CXCL13, ZCRB1, LAG3, DEK, SUMO1, FAM111A, ATP5F1A, PFN1, SGO2, VPS29, ARL3, PSIP1, HMGB1, MDH2, KIF20B, RNASEH2B, PSMB9, CARHSP1, UBE2D2, BLOC1S1, S100A4, CD99, DYNC2I2, CHAF1A, NCAPH, ASF1B, GPI, ARL6IP1, CLTA, ARHGAP11A, CBX5, SIRPG, PSMD8, PSMB1, CENPW, RAN, PSMB7, TMPO, MZT2A, ACTG1, SRSF4, TPRKB, GET3, PMVK, SRSF2, GNLY, GGCT, PSMA2, DCTN3, COX7A2, HDGF, H1-5, COMMD4, PCLAF, YWHAQ, CTSW, LSM4, LY6E, SF3B2, NDUFS6, DHFR, POP7, UBE2T, TACC3, PGK1, TAP1, MAD2L2, ENO1, ACAT2, PPA1, CD3D, KIF22, HMGXB4, LDHA, NDUFA2, ORC6, RACGAP1, NDC80, ZDHHC12, HNRNPM, SUMO2, PRC1, ETFB, NASP, UQCRH, CENPN, ABRACL, HNRNPAB, NDUFS8, PSMA3, MCM7

Column: 41419_2024_6522_MOESM3_ESM.xlsx-Table_S6-Table_S2_The_cytotoxicity_general_stress_and_inflammatory_gene_sets_Related_to_Fig_6E-F
Genes (8): GZMH, PRF1, GZMB, GNLY, GZMK, GZMM, CTSW, GZMA

Column: 41419_2024_6522_MOESM3_ESM.xlsx-Table_S6-Unnamed_1
Genes (28): FOSB, HSPA1B, FOS, BAG3, DNAJB1, DUSP1, SOCS3, ZFAND2A, CALU, HSP90B1, HSPH1, SLC2A3, JUN, NFKBIA, HSPA1A, JUNB, IER2, RGS2, HSP90AB1, NFKBIZ, HSPB1, HSP90AA1, HSPA6, ZFP36, UBC, ZFP36L1, HIF1A, EGR1

Column: 41419_2024_6522_MOESM3_ESM.xlsx-Table_S6-Unnamed_2
Genes (11): IL1B, CCL5, IL15, CCL2, CXCL9, CCL4, CCL3, IL7, IL6, CXCL10, IL18

Column: 41419_2024_6522_MOESM4_ESM.xlsx-Table_S6-Unnamed_3
Genes (243): FCER1G, C4BPB, IFNG, CD300LF, MERTK, TULP1, CD14, FCN1, P2RY6, FGR, TIMD4, DOCK2, PLA2G6, PTPRJ, HAVCR1, LRP1, BCR, ITGAL, IGL, LEPR, CEBPE, AIF1, PRKCE, SPON2, C4A, ELMO3, ITGA2, FCN3, CRP, CSK, CLEC7A, SCARB1, TGM2, SYT7, HMGB1, GSN, AZU1, FCGR2B, SYT11, MARCO, SPHK1, SFTPD, TMEM175, F2RL1, ANXA3, BIN2, SLC11A1, MYO7A, P2RX7, IRF8, SPACA3, APPL1, CALR, LEP, BTK, RAB7A, TLR4, TM9SF4, ARHGAP25, PLSCR1, SRPX, ITGB2, RHOG, LETMD1, CNN2, ABL1, SRC, CCL2, MYO1G, ADIPOQ, SNX3, CYBA, MET, ANXA11, TUSC2, VAV2, TLR2, SPG11, VAV3, XKR4, PLD4, ICAM3, RUBCN, MYO18A, DYSF, VPS33B, PAK1, NCF4, MYD88, SIRPA, PTPRC, TNF, CAMK1D, DNM2, MST1R, LOC102723407, CLCN3, GULP1, SYK, COLEC10, TAFA4, ARL8B, FER1L5, IGLL1, CFP, RAB31, CD302, ATG5, BECN1, PIKFYVE, CRYBA1, VIPAS39, AHSG, TREX1, TYROBP, LYAR, HCK, ARHGAP12, DOCK1, IL1B, PRKCG, SH3BP1, ADORA1, LTAP1, CORO1C, RHOBTB2, RAB5A, TUB, RACK1, CEACAM4, COLEC12, PLA2G5, ELMO1, ITGAV, FPR2, ITGAM, CD36, RHOBTB1, LMAN2, LIMK1, PRKCD, XKR5, PIP5K1C, RAB7B, PIP5K1A, MBL2, RAB20, LYN, ITGB3, THBS1, TYRO3, ITGB1, XKR8, ADORA2A, FCN2, PTX3, OLFM4, IL15RA, PEAR1, SOD1, IGLL5, XKR9, IL2RG, TREM2, LYST, STAP1, XKR7, C4BPA, PLPP4, PIP4P2, PYCARD, ELMO2, ICAM5, PIK3CA, RARA, SLAMF1, C3, BLTP1, RHOH, PLCG2, MEGF10, FCGR1A, NR1H3, ADGRB1, ANXA1, AXL, RAB14, UNC13D, RAB11FIP2, APOA2, NCKAP1L, LOC102724971, GAS6, SIRPB1, ANO6, ELANE, FYN, RAB34, CDC42, SFTPA1, MSR1, VAMP7, C2, LDLR, PRTN3, PTK2, PLD2, IL2RB, VAV1, ABCA1, MESD, EIF2AK1, IL15, LBP, CLN3, CDC42SE2, NOD2, APPL2, RAB39A, CDC42SE1, CD47, MYH9, RAC1, RAB27A, GATA2, CD93, ALOX15, ATG3, CORO1A, NCF2, PECAM1, TICAM2, ABCA7, COLEC11, C4B, SIRPG, XKR6, MFGE8, APOA1, RAC2, CD300A, YES1, JMJD6

Column: 41419_2024_6522_MOESM6_ESM.xlsx-signature_loading_2_1-Table_S5_Significant_genes_expressed_in_the_module_2
Genes (168): CDC42SE2, RAC2, IKZF1, CD53, MYO1F, PFN1, IKZF3, CXCL8, ITK, PDE3B, BCL2A1, ITM2B, NIBAN1, ITGAX, HCK, IVNS1ABP, NAMPT, TNFAIP3, TAGAP, MBNL1, PTPRC, SOD2, BASP1, SH3KBP1, NFKBIA, PLEK, DOCK4, CD247, SSH2, CD4, NEDD9, GK, CHD1, TMSB4X, LCK, SBF2, PLXNC1, AQP9, CD3G, CAMK4, PIK3CD, SAMSN1, PREX1, CD2, DOCK2, C5AR1, EMB, SPOCK2, SH3GL2, KCNJ15, DOCK10, ARHGDIB, FPR1, CYTIP, ITM2A, B2M, USP15, FCER1G, ARHGAP26, SP140, SRGN, ZNF831, LIMK2, RHOH, P2RY8, TOX, RBM47, RUNX2, LCP2, BTG2, TECPR2, CD52, LIMD2, CD3E, COTL1, TNFRSF1B, GCA, PDE4B, GRAMD1B, TREM1, FCGR2A, MCTP1, SEPTIN6, GMFG, IRF8, IL1B, RNF149, LAPTM5, CPD, CYSTM1, TNFAIP6, PLAUR, SORL1, SLC11A1, SKAP1, EMP3, CD44, ARHGAP15, GIMAP7, ANKRD44, GLCCI1, PTPRJ, PTGS2, DENND5A, TYROBP, MCTP2, GPRIN3, PTPN7, SIPA1L1, AIF1, CEP85L, ADAM19, CELF2, IQGAP2, NCOR2, SMCHD1, PLCL2, CORO1A, LST1, NFE2L2, FPR2, CARD11, RIPOR2, LCP1, ALOX5AP, FOS, CAMK1D, WIPF1, FGD4, SLC25A37, MS4A7, SDCBP, PFKFB3, LDLRAD4, LYN, BCL11B, G0S2, FCGR3B, CD96, NCF2, MNDA, RAB8B, STK17B, CTSS, IL21R, CD3D, TRAF3IP3, RAPGEF1, FYB1, CCND2, TNIK, IFITM2, ICOS, TRAF5, FTH1, ATP8A1, CSF3R, PICALM, CYRIB, DOCK8, STAT4, ACSL1, APBB1IP, PIK3R5, CHST11, SLC2A3, LITAF, OSM
